Gene lists read by software from the paper's tables and supplementary files (Rummagene). Names were converted to human gene symbols, whatever the organism studied; row order is not kept.

Genes (190): ARF6 ARHGAP27 BIRC6 BNIP1 BNIP3L BOC BPTF BST2 CARD8 CASP6 CASP7 CCDC88C CCL17 CCL5 CCN1 CCND2 CCNH CD276 CD70 CD74 CD81 CDC25A CDK6 CDKN1C CDKN2A CDKN2B CDX1 CDX2 CEL CEP250 CETP CHD3 CHRNA10 CHRNA7 CHST6 CIAO1 CLEC5A CNTN4 COG7 COMMD7 COPE CREM CRIPTO CRYZ CSF3 CSNK1G2 CTCF CTSW CXCL13 CXCL9 CYP7B1 DAP3 DAPK3 DEGS1 DOC2A EIF2B1 EIF3D EIF3F ELF3 ELF4 ELL3 EPGN EPHA8 ESRRG F2 FARS2 FBXO7 FLNA FOSB FOXF2 FOXN3 FTL FYB1 GAD1 GCK GGA1 GHRL GLA GLMN GLO1 GLP1R GLUD2 GRK4 GRM4 GSPT1 GSS GTF2H4 GUCA2B GULP1 HCFC2 HCRTR1 HELLS HGFAC HOMER3 HRH1 HSPA1B HSPA9 HTR1D IDH3B IFNK IFNLR1 IL1B IL1RAP IL21 IL9 IRF7 IZUMO1 KATNA1 KCNK1 KCNMB4 KCNN3 KIF11 KLF10 KLF4 KPNA2 KRT34 LPAR2 LPAR3 MAP3K20 MAPRE1 MATN1 MDFIC MED14 MSH6 MYBPC3 MYO15A NAPG NCBP1 NFKBIE NOL3 NPY NPY1R NRF1 NSD1 NUP42 OR10J1 ORAI1 PACSIN2 PAK1 PAX8 PHGDH PIGV PLAU PPP5C PPT1 PRG3 PRMT7 PRSS2 PTH PYDC1 RACGAP1 RAD17 RARS1 RB1 REC8 REG3A REV1 RIDA RRAGC RTP4 SCN7A SEPSECS SERP1 SERPINF1 SIAH1 SLC35B2 SMG5 SMTN SOAT1 SOD1 SORBS1 SRPK2 SRSF2 SSB TGFB1 TLR6 TMED10 TNFRSF1A TONSL TPD52 TPR TRAPPC4 TRIM13 TSC1 TSG101 TTK TUBGCP2 VAX2 YARS1 ZNF189
Column: pone.0123047.s004.xlsx-Table_S3_C5_BP_trt_5_-_trt_0-Unnamed_87
Caption: Romer Biological Process gene set analysis comparing 5 mg/kg morphine (trt5) to control (trt0).(XLSX)  Click here for additional data file

Genes (191): ADGRV1 ARFGAP3 ARL6IP5 BMP10 BNIP2 BNIPL BOK BRAF BTC BTK CARTPT CASP7 CASP8 CCKAR CCL2 CCNA2 CCND3 CD24 CD28 CD74 CDC25B CDC25C CDC42BPA CDH13 CDKN2A CDKN2B CDKN2D CEACAM8 CEBPA CEBPG CELA3A CETN1 CHD4 CHRNA1 CHRNA4 CHRNB2 CHST7 CIRSR COL4A4 COLEC12 COPB1 COPG2 CRABP2 CRK CSNK2A1 CTBP1 CTNNBIP1 CTNS CX3CL1 CXCR2 CXCR3 DAPK1 DCLK1 DCN DEGS1 DGAT2 DPYSL2 DYNLL1 EIF2B2 EIF3E EIF3G ELF4 ELK1 ELP2 EPHB2 ERCC2 F2R FAF1 FH FOSL1 FOXH1 FOXL2 FOXO4 FXN FYB1 FYN GAD2 GCNT2 GGN GHSR GIPR GLI2 GLRA1 GNE GRK5 GSN GSTZ1 GTF2H1 GYS2 HCRTR2 HDAC8 HFE HMGB1 HPS4 HRH2 HRH3 HSPA9 HSPB1 HTR1E HTRA2 IDUA IFNL1 IFNW1 IL20 IL3 INHA INHBA IRF8 KCNK17 KCNN4 KCNQ1 KHDRBS1 KIF13B KPNA3 KRT5 LANCL2 LCP2 LHB LPAR3 MAPT MCHR1 MDM2 MED1 MED17 MUTYH MYH6 MYO1A NCBP2 NECAP2 NFKBIL1 NOTCH2 NPY1R NPY2R NUFIP1 OGDH OPTN OR7C1 PCBD2 PDPK1 PIGY PIK3CB PITPNM1 PLAUR PLN PRDX6 PRMT5 PRMT8 PSMC5 PTGDS PTH1R PTPRC RAB14 RAD21 RASA1 RBPJ REV3L ROBO1 RPL10L RRAS SARS2 SCN9A SEC62 SFTPD SHH SLC44A2 SLIT1 SMG6 SOAT2 SOD1 SRC SRSF1 SRSF4 ST8SIA2 TAC1 TGFA TLR7 TMX1 TNFSF10 TPR TPX2 TRA2A TRIM38 TRIP6 TTN TUBGCP5 UBB VCP WAS ZAP70 ZBTB17 ZNF202
Column: pone.0123047.s004.xlsx-Table_S3_C5_BP_trt_5_-_trt_0-Unnamed_88
Caption: Romer Biological Process gene set analysis comparing 5 mg/kg morphine (trt5) to control (trt0).(XLSX)  Click here for additional data file

Genes (188): ARFGEF1 ARSB BMP2 BNIP3 BOC BOLL BRSK2 BTG1 BUD31 CASP10 CASP8 CASP8AP2 CCKBR CCL23 CCNO CCNT1 CD276 CD80 CDC25C CDC37 CDC42BPB CDH13 CDK1 CDKN2B CDKN2C CDO1 CEBPB CELA3B CENPF CETN3 CHMP1A CHRNA5 CHRNA7 CHST8 CITED1 CKLF COLQ COPB2 COPZ1 CREB5 CRIPTO CRP CRTC1 CSTA CTBP2 CUX1 CXCL12 CXCR4 CYB5R4 DAPK2 DEAF1 DGAT1 DHPS DMPK DPYSL3 EDDM3A EIF2B3 EIF3F EIF3H ELF5 ELL3 ELP3 ERBB2 ERCC3 F2RL2 FOXD3 FOXO1 FPGS FPR1 FZR1 GABARAP GADD45B GALR2 GAPDHS GCNT4 GFI1 GLA GLI3 GLIS1 GLP1R GNA15 GNPDA1 GPX1 GRK6 GTPBP4 GUSB HCLS1 HEXIM1 HIP1 HOMER1 HRH3 HSPB1 HTATIP2 HTR1F ICMT IDE IFT88 IGF2BP2 IL10 IL17F IL31RA IL5 IL6 INHBA IRF7 JAZF1 KATNA1 KCNK3 KCNQ1 KIF11 KIF1A KL KPNA4 KRT6A LDB1 LEFTY1 LHCGR MCHR1 MDM4 MED12 MED21 MID1IP1 MT2A MYH7 MYO3A MYO6 NHP2 NLGN1 NPLOC4 NPM1 NPY2R OPRD1 OXA1L PARN PAX8 PDIA3 PHF5A PIGZ PKN1 PLA2G1B PLD1 PNMA1 PSAP PSMD14 PTGES PTGES3 RAB26 RAC1 RAD1 RAD23A RFC1 RHOA RIPPLY1 ROBO2 RPL39L RPS6KA3 RREB1 RYR1 SCLY SCNN1A SEC63 SIAH1 SIGIRR SLIT2 SMG7 SOD1 SPEG SQSTM1 SRSF10 SRSF5 ST8SIA3 TACR1 TLR6 TLR8 TRA2B TRADD TRIAP1 TRIP6 TRPS1 TSPAN6 TUBGCP6 UBE2A UBE2C UNC5C USE1 ZBTB16 ZBTB18 ZBTB7B
Column: pone.0123047.s004.xlsx-Table_S3_C5_BP_trt_5_-_trt_0-Unnamed_89
Caption: Romer Biological Process gene set analysis comparing 5 mg/kg morphine (trt5) to control (trt0).(XLSX)  Click here for additional data file

Genes (187): ARFGEF2 ASGR1 BMP4 BNIP3L BOK BPTF BTD BTK CASP3 CASP8AP2 CASP9 CCL1 CCL25 CCR1 CD28 CD37 CD81 CDC27 CDC42BPG CDC6 CDK1 CDK5 CDKN2C CDKN2D CEBPB CEBPD CEBPG CEP290 CEPT1 CFL1 CHRNA6 CHST9 CIAO1 CITED2 CLCN3 CLEC7A COPE CORT CPLX1 CREBBP CRTAM CTBP1 CTF1 CXCL13 CXCL8 CXCR5 CXXC1 CYP1B1 CYSLTR1 DAPK3 DGAT2 DHRS9 DPYSL4 DYRK1A ECPAS EIF2B2 EIF2B4 EIF3G EIF3I ELK1 ELP2 ELP4 ERBB3 EREG F2RL3 FOXE1 FOXO3 FPR2 FTCD GAA GADD45G GBA2 GBF1 GCLC GFI1B GFPT1 GLI2 GLIS2 GLMN GNA15 GNS GRK1 GRM4 GSK3B HAS1 HCFC1 HERC5 HEXIM2 HMGB1 HMGB2 HOOK2 HPRT1 HTATIP2 HTR1B HTR2A IER3 IGFBP3 IL11 IL12A IL4 INHBB INS ISG20 KAT6A KCNK4 KCNQ2 KHDRBS1 KIF15 KIF1B KLK8 KPNA5 KRT6B LEFTY2 LIPE MDFI MED13 MED6 MIS12 MT2A MTIF2 MYH9 MYO6 NAE1 NLRP12 NOL3 NRCAM NUDT4 OPA1 OPRK1 PCBD2 PDHB PEX1 PICK1 PIK3C2A PLAGL1 PLCE1 PLEK2 POU3F3 PROK2 PTEN PTGES3 PYGB RAB2A RAD17 RAD23B RAD50 RASGRP4 RFC3 RHOF RSF1 RTKN RUNX2 RUVBL1 RYR3 SCNN1D SDS SIRPG SLIT1 SMAD3 SMURF1 SPHK1 SPN SRI SRSF12 SRSF6 ST8SIA4 STAT1 TEK TESMIN TIMELESS TNF TNFSF15 TRAF3IP2 TRPS1 TSC1 TTK TXNL4A UBE2B UBE2N UXT VAMP3 VWC2 WHRN YBX3 ZNF254 ZNF675 ZW10
Column: pone.0123047.s004.xlsx-Table_S3_C5_BP_trt_5_-_trt_0-Unnamed_90
Caption: Romer Biological Process gene set analysis comparing 5 mg/kg morphine (trt5) to control (trt0).(XLSX)  Click here for additional data file

Genes (183): ARFIP1 BMP7 BNIPL BRAF BRCA1 BTG1 BUD31 C5 CASP4 CASP9 CBX4 CCL11 CCL3 CCR2 CD80 CDA CDC6 CDK11A CDK5 CDK5R1 CDKN2D CDKN3 CEBPG CERK CFHR1 CHAF1A CHRD CHRNA7 CIRSR CLDN16 CLOCK CMKLR1 CMPK1 COPG2 CPLX1 CPLX2 CREBZF CSF3R CTCF CTDP1 CUL1 CXCR4 CXCR6 DAXX DBH DERL1 DGCR2 DGKE DMD DPYSL5 DYRK1B EIF2B4 EIF2B5 EIF3H EIF3J ELL ELP3 ENO1 ERC1 ERN1 F5 FOXF1 FOXP3 FYN GAD1 GBA3 GCM2 GET3 GFPT2 GGA1 GHRL GLIS1 GLIS3 GML GNAQ GOT1 GSK3B GSTP1 HCLS1 HDC HEXIM1 HFE HIF1A HRH3 HTR1D HTR2C HUS1 IER3 IFI6 IFNLR1 IGF2R IL10 IL6 IL9 ING1 INHA IPO5 IPPK IRF4 ITLN1 KAT6B KCNK5 KCNQ3 KIF11 KIF22 KIF23 KLKB1 KMT2A KNG1 KPNA6 KRT83 LNPEP LTBP2 MDM2 MED14 MRTFB MTIF3 MYC MYO7A NBN NLRP3 NOLC1 NUCLEOLIN OPA1 OPRD1 OPRL1 PAX7 PDIA5 PEX10 PHF5A PKDREJ PLCE1 POU6F1 PPARGC1B PREX1 PROK2 PTAFR PTGS1 RAB3A RAD21 RAD50 RBBP4 REL RFC4 RHOJ RNASE2 RUNDC3A RYBP SCN10A SCNN1G SERINC1 SERPINA5 SHOX SLC25A15 SLIT2 SMURF2 SPON2 SRSF5 SRSF7 SSR1 STARD3 STT3A SVIL SYK TAB2 TESMIN TGFA TLR1 TOPBP1 TPD52L1 TRAF5 TRIM22 TSC1 TTN UBE2C UBE2V1 UHMK1 UPF2 VTI1B YKT6 YWHAG ZNF281 ZWINT
Column: pone.0123047.s004.xlsx-Table_S3_C5_BP_trt_5_-_trt_0-Unnamed_91
Caption: Romer Biological Process gene set analysis comparing 5 mg/kg morphine (trt5) to control (trt0).(XLSX)  Click here for additional data file

Genes (180): AGO1 ARHGAP27 ATG4A BNIP1 BPTF BRCA1 BST2 BTG4 C5AR1 CASP6 CBX4 CCL13 CCL2 CCM2 CCR3 CD81 CDC42EP2 CDC7 CDK11B CDK5R1 CDK5R2 CDKN1A CDKN3 CDT1 CEBPZ CERS1 CHAF1B CHMP1A CHRNA1 CHRNB1 CHST4 CITED1 CLN3 CNBP COPZ1 CPNE6 CREG1 CRTAM CTNNBIP1 CUL2 CUZD1 CX3CL1 DBP DCC DEFA1 DEFB1 DGCR6 DGKK DPH1 DRD1 DRD2 DYRK2 EIF2B5 EIF3I EIF4A2 ELL2 ELP4 EPAS1 ERG F7 FANCG FOXF2 GAD2 GALR2 GAPDHS GCSH GHRL GJA1 GLA GLI3 GLIS2 GMNN GNAS GOT2 GSDME GSPT1 HACD3 HEXIM2 HGD HGS HIRA HMGB2 HNRNPA2B1 HPX HTR1B HTR1E HTR3A IFI6 IFNL1 IGF1 IGF1R IL12A IL7 ING4 INHBA IRAK2 IRS2 ITSN1 IVNS1ABP KARS1 KAT8 KCNK6 KCNQ4 KDELR1 KIF15 KIF25 KIF2C KPNB1 KRT1 KRT85 LAMTOR5 MAFF MAP3K7 MDM4 MED17 MMS19 MNAT1 MTRF1 MYC MYO9A NEK11 NF1 NMUR2 NONO NOP58 OPRK1 OPRM1 OTOF PDX1 PEA15 PEX12 PLAGL1 PNMA1 PNPLA3 POU6F2 PRKG1 PRPF6 RABEPK RAD50 RAD51 RALA RBM14 RELA RICTOR RNASE3 RNASEH2A SCN11A SERINC2 SGK1 SGSM3 SHOX2 SIN3A SLC25A10 SLC3A1 SMARCA1 SOD1 SRSF6 SRSF9 SSR2 STT3B SULT1B1 SYK TAGLN TBK1 THY1 TLR3 TRAF2 TRAF6 TRPC3 UBE2C UBE2D1 UHMK1 UPF1 USP39 UTP11 VAPA WFDC12 YKT6 YWHAH ZNF345
Column: pone.0123047.s004.xlsx-Table_S3_C5_BP_trt_5_-_trt_0-Unnamed_92
Caption: Romer Biological Process gene set analysis comparing 5 mg/kg morphine (trt5) to control (trt0).(XLSX)  Click here for additional data file

Genes (179): ARL4D ATG4B BABAM2 BNIP2 BRAF BTC BTK CADM1 CALCA CASP8AP2 CCL14 CCL2 CCR1 CCR4 CD14 CDA CDC42BPA CDC42EP5 CDCA7 CDK12 CDK5RAP1 CDKN1A CDKN1B CENPE CENPF CERS5 CHEK1 CHMP1A CHRNA7 CHRNB3 CHUK CITED2 CLN5 COASY COMMD7 COX18 CRB1 CREM CRYAA CSAG2 CUL3 CUX1 CX3CR1 DAPK1 DDIT3 DEDD DEFB1 DEFB4A DHCR24 DKK3 DRP2 DYRK2 DYRK3 EDNRA EIF2S3 EIF3J EIF4B EIF5A ELL3 ENO1 EPC1 ERN1 F8 FBXO5 FOXH1 GALR3 GAMT GAPDHS GATA4 GLA GLCE GLIS3 GLP1R GNG3 GOLGA5 GRM8 GSS HDAC1 HIPK2 HIPK3 HMGB1 HOMER3 HPD HSPA2 HTR1D HTR1F HTR3B HUS1 IFI6 IGF1R IGFBP4 IL12B IL1A IL9 ING5 INHBB INSL4 KALRN KCNK7 KCNS1 KDELR2 KDM5B KIF22 KIF2C KIF3B KLRG1 KRT7 KRT9 LALBA LAT LCN1 LGTN MAPK8IP2 MDFIC MECP2 MED21 MNAT1 MUC20 MYH9 NDP NHEJ1 NKX6-1 NMUR2 NOP14 NPM1 OPRL1 P2RY11 PACSIN3 PEX13 PGD PIK3R2 PLPP1 PPARGC1B PPP1R17 PRG3 RAC1 RAD51 RAD51B RALBP1 RBM14 REC8 REN RER1 RHOA RIDA RNASE6 RND1 RPA1 SCN1B SERINC5 SIAH2 SIRT1 SLC17A2 SLC27A2 SLC5A7 SMN1 SOD1 SOX30 SQSTM1 SRSF9 STRADA SYNCRIP TBX5 TFG TGFB2 TLR4 TM4SF4 TNF TRAF6 TRIM13 TRPV4 UBE2D2 UPF1 UPF2 VOPP1 WHRN ZFP36 ZNF593 ZW10
Column: pone.0123047.s004.xlsx-Table_S3_C5_BP_trt_5_-_trt_0-Unnamed_93
Caption: Romer Biological Process gene set analysis comparing 5 mg/kg morphine (trt5) to control (trt0).(XLSX)  Click here for additional data file

Genes (181): ARL6IP5 ATG4C BNIP3 BRAP BRSK2 BTG1 C1GALT1 CALCA CALCOCO1 CASP9 CCL15 CCR10 CCR5 CD14 CD2 CDC42 CDC42BPB CDC45 CDH13 CDK16 CDK5RAP3 CDKN1B CDKN2A CENPF CETP CHD1 CHRM1 CHRNB4 CHST2 CIDEA CIITA CITED2 CLN6 CLOCK COG2 CPLX1 CRABP2 CRH CRIPTO CRK CRYAB CTPS1 CUL4A CXCL1 CXXC1 DAPK2 DEDD DEDD2 DEFB103A DHCR7 DHRS3 DKKL1 DRD1 DSCAM EBI3 EGF EGLN1 EIF3A EIF4A2 EIF4G2 ELP2 ENDOU EPAS1 ERCC2 ERN2 F9 FOXC1 FOXO1 GATM GBA2 GCG GCK GLDC GLRA1 GMDS GMNN GOLT1B GOSR1 GRM4 GSN GSTZ1 HDAC3 HMOX1 HPRT1 HPS4 HSPB1 HTR1E HTR2B HTR6 IFI16 IGHMBP2 IL17F IL1A IL2 INHBA INS IRAK1 IRF7 KAT2B KCNMB1 KCNMB2 KCNS3 KHDRBS1 KIF13B KIF1C KIF23 KIF4A KNG1 KNTC1 KRTAP5-9 LAMA1 LARGE1 LAT2 LILRB1 LMAN2L LNPEP LTB MEA1 MED6 MEIS2 MPZL1 MRPL12 MYH11 MYO18A NCK1 NDUFB9 NOP56 NOTCH2 NTHL1 NUP205 OPRL1 OPRM1 P2RY4 PDLIM7 PEX14 PHKA1 PLPP3 PPT1 PRDX2 PRKACB PRPF6 PTGDS RAC3 RAD51B RAD51C RFC1 RGS3 RHOC RIMS1 RNASE2 RNASEH1 RND3 RORB RPA2 SCN2A SGMS1 SIRT4 SLC17A3 SLC27A5 SLC6A14 SOS1 SPA17 SPARC SPON2 STRADB STUB1 TBX3 TKTL1 TLR6 TM4SF5 TRA2A TRAF7 TRIM38 TRO TXNL4A UBE2D3 UBE4B UPF2 WLS XPO6 ZWINT
Column: pone.0123047.s004.xlsx-Table_S3_C5_BP_trt_5_-_trt_0-Unnamed_94
Caption: Romer Biological Process gene set analysis comparing 5 mg/kg morphine (trt5) to control (trt0).(XLSX)  Click here for additional data file

Genes (175): ARSB ATG4D BNIP3L BRCA1 BTG1 BTK CALCR CAMKK2 CBX4 CCL19 CCR2 CCR7 CD2 CD27 CDC42BPG CDC42EP2 CDC6 CDK10 CDK17 CDK7 CDKN2A CDKN2C CEP250 CH25H CHD2 CHRNA7 CHRND CKAP5 CKLF CLEC3A CLRN1 CNBP CNMD COG3 CPLX2 CREB5 CRTC1 CSPG5 CTF1 CUL5 CX3CL1 CXCL10 DAPK3 DAXX DEFB118 DEK DHRS2 DIABLO DIAPH1 DLG1 DRD2 DSCAML1 EEF1A1 EGFR EIF3B EIF4B EIF4G3 ELP3 EPC1 EPYC ERCC3 F2 F2RL1 FGF7 FOXN3 FOXO3 GBA2 GBA3 GFUS GHRL GLI1 GLRX2 GLUD1 GNE GOSR2 GPHRA GRM8 GTPBP4 GUSB HDAC4 HIP1 HMGB2 HTR1F HTR2B HTR4 HTR7 HYAL4 ICMT IGF2BP2 IGHMBP2 IL2 IL20 IL2RB IL4 ISG20 KATNA1 KCNJ1 KCNMB2 KCNMB3 KCNV1 KIF20A KIF25 KIF5A KLF10 KLHL2 KPNA2 KRT1 LAMA3 LAMB1 LAX1 LRP1B LTBP4 MAP3K20 MARS2 MEN1 MKKS MRTFB MSTN MTSS1 NCK2 NDUFS4 NLRC4 NOP58 NOTCH4 NPHP3 NUP214 OGG1 P2RY11 P2RY4 PEX16 PHKA2 PLCE1 PRKACG PRKCZ PROP1 PTGER4 PTGES3 RACGAP1 RAD51D RAD52 RBM14 RGS4 RIPK1 RNASEH2A ROCK1 RPA3 RPH3AL RPS6KA5 RSF1 SAA1 SCN2B SGMS2 SIRT5 SLC17A4 SLC27A6 SLC6A6 SPAG11B SPP2 SYVN1 TAMM41 TAX1BP3 TCF12 TGFB2 TICAM1 TLR7 TNIP1 TRA2B TSPAN6 UBE2E1 UNC119 USP39 VANGL2 XPO6 XPO7 ZDHHC13
Column: pone.0123047.s004.xlsx-Table_S3_C5_BP_trt_5_-_trt_0-Unnamed_95
Caption: Romer Biological Process gene set analysis comparing 5 mg/kg morphine (trt5) to control (trt0).(XLSX)  Click here for additional data file

Genes (173): ASGR1 ATOX1 BNIPL BRCA2 BTG4 BUD31 CACNA1H CALCRL CANT1 CCL2 CCR3 CD24 CD27 CD28 CDC42EP5 CDK11A CDK11B CDK2AP1 CDKN1C CDKN2C CDKN2D CETN1 CHD3 CHKA CHRNE CKS1B CLASP1 CLEC3B CLEC7A CMKLR1 COG7 COPS2 CP CREBBP CRTAM CTSA CX3CR1 CXCL1 CXCL10 CXCL11 DBP DCLK1 DEFB127 DHRS3 DLG4 DMBT1 DMBX1 DPF1 DRD3 DTX1 EEF2K EIF2AK1 EIF3C EIF4G2 EIF4H ELP4 ERCC2 EREG ERF F2R FOS FOXO4 FOXP3 FTH1 GCK GCSH GHSR GLI2 GNA15 GNPDA1 GPS1 GSK3B GSN HAS1 HDAC5 HNF4A HTR2A HTR6 IDO1 IFNB1 IGF1 IGFBP3 IL22RA2 IL2RB IL3 IL7R INS ITCH KAT5 KCNA1 KCNK5 KCNMB3 KCNMB4 KHDRBS1 KIF2C KIF5B KLF11 KPNA1 KRT18 KRT7 LAMB3 LAMC1 LATS1 LBP LCK LTBP2 MAST2 MBL2 ME1 MMS19 MST1R MUSK MXD4 MYO6 NDUFS5 NEBL NLRP3 NMUR1 NOVA1 NPPB NR2E3 NUP42 PARP1 PEX19 PHKB PI4KB PLCE1 PPT1 PRKACB PRKAG1 PROK2 PSPN PTGIR PTGS1 RAD52 RAD54B RASA1 RIPK2 RNASET2 RORB RPA4 RSF1 RUNX1 S1PR2 SCAMP1 SCG2 SCIN SCN4A SGPL1 SLA2 SLC34A3 SLC7A2 SPAG4 SRGN TEAD4 TGFB1 THBS4 THY1 TICAM2 TLR8 TNFRSF1A TNK2 TPD52L1 TRAK1 TXNL4A UBE2G1 UBE2N UGDH XPO7 XRCC4 YBX3 ZDHHC17 ZFYVE9
Column: pone.0123047.s004.xlsx-Table_S3_C5_BP_trt_5_-_trt_0-Unnamed_96
Caption: Romer Biological Process gene set analysis comparing 5 mg/kg morphine (trt5) to control (trt0).(XLSX)  Click here for additional data file

Genes (171): ADGRV1 ATP11B BABAM2 BPTF BTK CACNB2 CAMKK2 CAPN1 CCL23 CCR5 CD2 CD28 CD36 CD38 CDC45 CDK11B CDK13 CDK9 CDKN2A CDKN2D CEBPG CETN3 CHD4 CHPT1 CHRNG CKS2 CLASP2 CLN5 CMKLR1 COPS5 CREBZF CRP CRYAA CTCF CXCL1 CXCL10 CXCL11 CXCL12 CXCL2 DDB2 DDIT3 DDX19B DEFB4A DHRS9 DNAI2 DNAJC19 DNMT1 DPF2 DRD4 DVL3 EGFR EIF2AK3 EIF3D EIF4G3 EIF5 ENO1 ERCC3 ESR2 FASTK FCGRT FPR2 FTL GADD45A GAPDHS GCLC GET3 GLA GLIS1 GNS GPS2 GTPBP4 HCRTR1 HDAC7 HDAC8 HDC HNF4G HNRNPA1 HTR2C HTR7 IFT57 IKBKE IL10 IL27 IL3 IL4 IPO5 ISG20 ITLN1 KARS1 KCNC4 KCNMB4 KIF11 KIFAP3 KLF12 KLF4 KNG1 KNTC1 KPNA2 KRT19 LAMC1 LATS1 LATS2 LDLR LIF LST1 LTB4R MBTPS1 MCM3AP ME3 METAP1 MNAT1 MTNR1A NAA15 NCK2 NDUFA13 NDUFS7 NEXN NMUR2 NOD1 NPR1 NRL NSUN2 OPTN PARP3 PEX26 PHKG2 PICALM PPT1 PRM1 PROK2 PSEN1 PTEN PTGER4 PTH1R RAD54B RAD54L RHOA RNF11 RPAIN RPL17 RSF1 RXRA SAFB SCAMP2 SCG2 SCN4B SCP2 SFTPD SHROOM1 SLC4A11 SLC7A4 SMAD2 SMG1 SPAG6 STATH TGFB1 THY1 TIMM17A TLR6 TLR9 TRAPPC4 TSC1 TSG101 TSPAN7 U2AF1 UBE2G2 UBE2V1 UGDH UGP2 XRRA1 ZFYVE9
Column: pone.0123047.s004.xlsx-Table_S3_C5_BP_trt_5_-_trt_0-Unnamed_97
Caption: Romer Biological Process gene set analysis comparing 5 mg/kg morphine (trt5) to control (trt0).(XLSX)  Click here for additional data file

Genes (167): ATG4A ATP1A4 BRAF BTG1 C2 CALCA CANT1 CAPNS1 CCL3 CCN2 CCR8 CD27 CD38 CD3G CD40 CDC6 CDK12 CDK2 CDKL1 CDKN2B CEBPG CFL1 CHEK1 CHMP1A CIDEA CKMT2 CLCN3 CMKLR1 CNIH1 COL4A3 COQ2 CPSF1 CREG1 CRYAB CTNNBIP1 CXCL10 CXCL13 CXCL5 CXCL6 CXCL8 DDX25 DEAF1 DMBT1 DMPK DOC2A DPM1 DPYSL5 DR1 DRD5 DYRK1A DYRK2 EIF1 EIF2AK4 EIF3E EIF4H EIF5A EPAS1 ERCC6 ESRRG FES FLT1 FXN GAP43 GAS1 GATA4 GCLM GLDC GLIS2 GOT1 GPX1 GRM4 GSK3B HCRTR2 HDAC5 HDAC9 HELLS HGD HOMER3 HOXC5 HTR3A IFNL1 IL12A IL4 IL6 IRAK1 IVNS1ABP KAT5 KCND2 KCNN1 KDELR1 KIF15 KIF1C KISS1 KLF4 KPNA2 KPNA3 KRT4 LAMC2 LARGE1 LATS1 LATS2 LAX1 LCK LDLRAP1 LRP5 LY75 MAP3K20 MDFI MGAM MME MRPL10 MRPL12 NAA16 NCOA4 NDUFS8 NF2 NFX1 NNT NOD2 NRP1 NRTN NTSR2 NUDT21 PCBP4 PDIA3 PEX3 PICK1 PLOD1 PRM2 PROK2 PTGIR PTHLH PTPRC PTPRZ1 RAD54L RAD9A RASA1 RHOF RNF144B RUNX1 S100A11 SATB1 SCAMP3 SCAP SCN5A SECTM1 SGMS1 SH2D3A SHROOM2 SLC7A5 SLC8A1 SLIT2 SMAD3 SMPD2 SPAG9 SUFU TIMM17B TMED4 TNFRSF8 TNFSF12 TNNI3 TSPAN8 UBB UBE2H USP39 VAPA VAV3
Column: pone.0123047.s004.xlsx-Table_S3_C5_BP_trt_5_-_trt_0-Unnamed_98
Caption: Romer Biological Process gene set analysis comparing 5 mg/kg morphine (trt5) to control (trt0).(XLSX)  Click here for additional data file

Genes (167): ATG4B ATP2A1 BRAP BTG2 CACNA1A CADM1 CALML5 CAP1 CARD14 CCL5 CCR9 CD28 CD3G CD40LG CDK11A CDK16 CDK3 CDK7 CDKL3 CDKN2C CFL1 CFLAR CHEK2 CIAO1 CLCN1 CLN3 CNR2 CNTN4 COQ3 CPSF3 CREM CRHR1 CSPG5 CUX1 CX3CL1 CXCL11 CXCL14 CXCL9 CXCR2 CXCR3 DDX39A DEK DPM2 DPP4 DRAP1 DRD1 DSCAML1 DSP ECE2 ECEL1 EEF1E1 EIF1AX EIF3F EIF5 EPC1 EPHA5 EPRS1 ERF EZH2 FGR FOXJ1 GALR2 GAS7 GCK GCSH GGCX GLIS3 GLUD1 GOT2 GRK1 GUSB HASPIN HDAC8 HEXIM1 HIPK3 HOXC6 HPD HPRT1 HPS4 HTR3B IL12B IL17F IL3 IL6 IL7 KAT7 KCNIP1 KCNN3 KDELR2 KIF22 KLHL20 KNG1 KPNA4 LALBA LANCL2 LAT LATS1 LATS2 LDOC1 LIN7A LPAR2 LYN LYZ MADD MALT1 MARS2 MATK MFN2 MIOX MMP1 MRPL23 MSTN NCOA6 NFS1 NKRF NOS2 NOX1 NPM2 NTRK1 NUFIP1 OAT ODAM P3H4 PACSIN3 PEX1 PEX6 PLSCR1 PML POMC PROK2 PTH1R PTPRC PTS RAN RBBP8 RELA RGN RGS1 RHOJ RNF217 RXRA SCG2 SCN7A SET SGMS2 SH2D3C SHISA5 SLC7A6 SMAD2 SMAD4 SMPD3 SOD1 SORBS1 SPANXA1 TBX1 TCIRG1 TIMM23 TMEM101 TNN TRNAU1AP TTN TUSC3 UBE2A UBE2I UNC5C VOPP1 ZNF638
Column: pone.0123047.s004.xlsx-Table_S3_C5_BP_trt_5_-_trt_0-Unnamed_99
Caption: Romer Biological Process gene set analysis comparing 5 mg/kg morphine (trt5) to control (trt0).(XLSX)  Click here for additional data file

Genes (165): ATG4C ATP2A3 BRCA1 BTG3 CACNA1H CALCA CANX CAP2 CARD9 CCL7 CD38 CD40LG CD59 CD70 CDK11B CDK17 CDK4 CDKL5 CDKN1A CDKN2D CFLAR CHEK2 CHFR CIRSR CLCN5 CLN5 CLN6 COL10A1 COLEC12 COQ7 CRK CTSA CX3CR1 CXCL12 CXCL5 CXCR2 CXCR4 CXXC1 DDX11 DERL1 DNMT1 DPM3 DPP8 DRD2 DUSP10 DVL1 DYRK1B EDN2 EFNA5 EI24 EIF1B EIF3G EIF5A EPHA8 ERCC2 ESR2 FAF1 FOS FOXL2 FRK GCK GGT1 GHRL GLI1 GLMN GML GNPDA1 GPX3 GYG2 HCLS1 HELLS HEXIM2 HMGB1 HPRT1 HRAS HSBP1 HSP90AA1 HTR6 IL17F IL20 IL31RA IL7 INTS11 KCNK3 KCNN4 KCTD13 KHDRBS1 KIF23 KPNA2 KPNA5 KRT18 LARGE2 LAT2 LATS2 LCK LDB1 LIG1 LIG3 LILRB1 LMAN1 LPAR3 LST1 MALT1 MAP3K7 MARK4 MAT1A MBL2 MEST MIPEP MMP10 MRPL3 MYO6 NAGK NFATC2 NKX2-5 NLRP3 NPY NR0B1 NTRK2 ONECUT2 PABPC1 PAIP2 PEX10 PEX7 PGLYRP1 PMS1 POR PPT1 PTCH2 PTHLH RCAN1 RCC1 RECQL RGN RICTOR RNF7 S1PR3 SCAP SCIN SCN9A SELENOS SHC1 SIRT1 SLC20A1 SLC7A7 SMAD3 SMARCC2 SMPD4 SOD1 SORBS3 SPATA4 SPN SSTR1 TBX3 TIMM44 TMEM9B TRAPPC10 TRIP6 TSC1 UBB UBE2B UBE2K VWC2 WLS ZRANB2
Column: pone.0123047.s004.xlsx-Table_S3_C5_BP_trt_5_-_trt_0-Unnamed_100
Caption: Romer Biological Process gene set analysis comparing 5 mg/kg morphine (trt5) to control (trt0).(XLSX)  Click here for additional data file

Genes (163): ATG4D ATP2C1 BRCA2 BTG4 CACNB2 CAMKK2 CAPN3 CAPS CARTPT CCR1 CCRL2 CD3G CD70 CD74 CDK2 CDK2AP1 CDK5 CDKN1B CDKN3 CHEK2 CHM CHMP1A CIAPIN1 CITED1 CLCNKA CLN6 CLN8 COL11A1 COX10 CPSF6 CRHR1 CRTC1 CXCL1 CXCL13 CXCL6 CXCR4 CYSLTR1 DAXX DDX19B DERL2 DR1 DRD4 DYNLL1 E2F1 EBI3 ECH1 EDNRA EFNB3 EIF2A EIF3H EIF5A EPHB2 EPRS1 ERCC3 ESRRG FANCA FOSB FSHB FYB1 FYRD1 GCM2 GGT5 GHSR GLI2 GMNN GNS GSPT1 GTF2H1 GYS2 HEXIM1 HFE HGS HMGB1 HRK HSP90AA1 HTATIP2 HTR1A HTR7 IL20 IL22RA2 IL4 KCNMA1 KCNQ1 KIF13B KIF25 KIN KPNA6 KPTN KRT18 LHCGR LIF LIG3 LIPE LMAN2L LPAR2 MAD2L1 MAGED1 MAP2K3 MAPK8 MAT2B MATK MBL2 MCHR1 MDFI MEFV MGP MMP11 MRPL41 MXI1 NAA15 NANP NOD1 NOTCH4 NR0B1 NR5A1 NTRK3 OMP ORAI1 PABPC4 PAIP2B PAX3 PEX12 PGLYRP2 PMS2 PPARD PPIH PTTG1 RAB22A REC8 RECQL4 RGS1 RND1 RNF103 RTKN S1PR3 S1PR4 SCNN1A SCRN1 SIAH1 SIRT2 SLC35B2 SLC7A8 SMAD2 SMARCA1 SMARCE1 SOD1 SPHK1 SPO11 SPTA1 SSTR2 ST6GALNAC6 SYK TBX4 TNF TNFAIP3 UBB UBE2C UBE2L3 UCP1 UPF1 UTRN YWHAG ZDHHC13
Column: pone.0123047.s004.xlsx-Table_S3_C5_BP_trt_5_-_trt_0-Unnamed_101
Caption: Romer Biological Process gene set analysis comparing 5 mg/kg morphine (trt5) to control (trt0).(XLSX)  Click here for additional data file

Genes (165): ATOX1 ATP6AP1 BABAM2 CADM1 CALCA CANT1 CARD10 CARTPT CASP1 CCR2 CD101 CD40LG CD74 CDH13 CDK5R1 CDK7 CDK9 CDKN2A CDKN2D CEBPG CHRM1 CIAPIN1 CIDEA CIT CITED2 CLCNKB CNBP CNN2 COL12A1 COX15 CRABP2 CRTAM CXCL10 CXCL14 CXCL9 CYBB CYCS DBP DDIT3 DDX25 DERL2 DNAJC1 DRAP1 DTNA DUSP2 E2F6 ECHS1 EDNRB EFNB2 EGR2 EIF2AK1 EIF3I ERBB2 ERCC2 EREG ERF EZH2 FAF1 FANCC FOSL1 FSHR GHRL GLDC GLIS1 GLYCTK GNA12 GOT1 GSTZ1 GTF2H1 HAS1 HCLS1 HEXIM2 HIPK2 HPX HSP90AB1 HSP90B1 HTATSF1 HTR2C ICMT IFNL1 IL22RA2 IL5 IRAG2 KCNA1 KCNMB1 KCNQ2 KIF2C KLHL2 KPNA1 KPNB1 KRT19 LIG4 LIN7A LNPEP LPAR2 MAD2L2 MADD MAP3K10 MAPK8 MC4R MCCC2 MCL1 MCTS1 MDM2 MGLL MMP12 MRPL51 MT2A MYH9 NAA16 NDST1 NF1 NOD2 NPAS2 NR0B2 OPA1 OPRK1 OTX2 PAX4 PBX1 PEX13 PGLYRP3 PHF5A PKD2 PPARG PPP1R10 RAB5A RACGAP1 RECQL5 RINT1 RND3 ROBO2 RTN4 S1PR4 SAA1 SCNN1D SEC22A SIAH2 SIRT4 SLC44A2 SLC7A9 SMAD3 SMARCC1 SNAI2 SPRED1 SPTLC1 SSH1 SSTR1 SSTR3 ST8SIA1 SUN5 TCOF1 TERF2 TGFB2 TNFRSF10B TNFSF14 UBE2D1 UBE3A UCP2 UNC5C VAMP5 YBX2 YBX3 YWHAH ZDHHC17
Column: pone.0123047.s004.xlsx-Table_S3_C5_BP_trt_5_-_trt_0-Unnamed_102
Caption: Romer Biological Process gene set analysis comparing 5 mg/kg morphine (trt5) to control (trt0).(XLSX)  Click here for additional data file

Genes (162): ATP11B ATP6V0B BTG1 CALR CAPG CAPN1 CARD8 CASP10 CASP14 CCR3 CD14 CD70 CDH13 CDK1 CDK6 CDKL1 CDKN1A CDKN2B CDO1 CHEK1 CHRM3 CIDEA CIDEB CITED2 CLDN16 CLOCK CNTROB COL13A1 CORIN CPOX CREB5 CSF1 CTCF CXCL11 CXCL2 CYP4F11 DAXX DBH DDIT3 DDX39A DERL1 DHPS DOP1A DTX1 DUSP22 ECI2 EDA EFEMP1 EGF EGFR EIF2AK3 EIF2B1 EIF3J ERBB3 ERCC3 ETS1 ETV1 FANCA FAS FOS FOSL2 GDF9 GLIS2 GLP1R GLS2 GMFB GNAQ GOT2 GTPBP4 GUSB HAS3 HIF1A HMGB1 HMOX1 HSBP1 HSPA1B HTT HYAL4 ID4 IFI6 IL27 IL31RA IL6 IPO5 KCNC4 KCNMB4 KCNQ3 KNTC1 KPNA1 KPNA2 KRT20 LGTN LMAN1 LPAR3 LRP1B LYN MAFF MALT1 MAP3K11 MCL1 MDM4 MIA3 MIF MMP13 MRPL52 MSRA MST1R MYO6 NCBP1 NFATC3 NME2 NNT NR1H2 NRIP1 NUBP1 OPA3 OR10J1 PAX5 PBX3 PDPK1 PEX14 PGLYRP4 PKD2L1 PNKP POP4 PPARGC1A PTTG1IP RAB7A RBMY1A1 REV1 ROCK1 RPS6KA3 SAA1 SCNN1G SEC22B SEMA4D SIRT5 SLC30A5 SMARCA1 SMARCC2 SMC1A SMG1 SMS SPI1 SPRED2 SSH2 SSTR2 SSTR4 ST3GAL6 ST8SIA3 SYCP1 TAB2 TEAD4 TERF2IP TESMIN TNFRSF1A TNPO1 UBE2D2 UBE4A UCP3 VCL XCL1
Column: pone.0123047.s004.xlsx-Table_S3_C5_BP_trt_5_-_trt_0-Unnamed_103
Caption: Romer Biological Process gene set analysis comparing 5 mg/kg morphine (trt5) to control (trt0).(XLSX)  Click here for additional data file

Genes (157): ATP1A4 ATP6V0C BTG2 CAPNS1 CAPRIN2 CARD8 CARD9 CASP3 CASQ2 CCR4 CD160 CD74 CDK1 CDK5 CDK7 CDKL3 CDKN1B CDKN2C CEBPB CHRM1 CHST4 CIDEB CIDEC CKAP5 CLNS1A CNBP COG2 COL17A1 CPNE1 CREBBP CSGALNACT1 CST7 CTNNBIP1 CXCL12 CXCL5 CYSLTR1 DBNL DEDD DERL1 DLEC1 DLG4 DOP1B DUSP3 DUX1 EDA2R EGFL7 EIF2AK4 EIF2B2 EIF4A2 ELP1 ENPP2 ENPP7 ERC1 ERN1 ETV7 FANCC FCAR FMOD FOSB FOXD3 GGN GLIS3 GLRA1 GLUD1 GMFG GP1BA GPX3 HACL1 HCFC1 HIVEP3 HK1 HSPA9 HTR2B ID1 IDO1 IFNL1 IL10 IL9 INHBA IQCB1 KCND2 KCNN1 KCNQ4 KDELR1 KPNA2 KRT3 KRT7 LMAN2L LRP2 LTB4R MAFA MAP2K3 MAP3K13 MECP2 MFN2 MIF MMP14 MPHOSPH6 MPO MRPL55 MTHFR MTNR1A MYBPC3 MYC NAGPA NCOA6 NFATC4 NR1I2 NSD1 NUP205 OPN1LW OR2H2 OSTF1 PAX6 PBX4 PDHB PEG10 PEX16 PLN POLA1 PPAN PPOX RAB3GAP2 RABEP1 REC8 RFC3 RPS6KA6 SCIN SEC22C SERPINB2 SGK1 SLC30A5 SLC40A1 SMARCA5 SMARCC1 SMARCD1 SMC3 SMG5 SNCAIP SRSF10 SSTR3 SSTR5 ST6GALNAC4 ST8SIA5 STAT3 SYCP3 TAB1 TAOK2 TFAM TGFB1 TNFSF10 TOMM22 UBE2D3 UBE4B VEGFC WHRN XCR1
Column: pone.0123047.s004.xlsx-Table_S3_C5_BP_trt_5_-_trt_0-Unnamed_104
Caption: Romer Biological Process gene set analysis comparing 5 mg/kg morphine (trt5) to control (trt0).(XLSX)  Click here for additional data file

Genes (162): ATP2A1 ATP6V0E1 BTG3 CARD11 CARD8 CARHSP1 CASP10 CASP4 CASR CCR5 CD19 CDC42 CDK5 CDK5R1 CDK9 CDKL5 CDKN2A CDKN2D CEBPG CHRNA7 CHST5 CIDEC CILK1 CKS1B CLCF1 CLRN1 COL18A1 COMMD7 COX18 CPNE3 CREG1 CSGALNACT2 CTLA4 CUX1 CXCL13 CXCL6 DCDC2 DEK DERL2 DHCR24 DLG5 DOC2A DPH3 DRD1 DUSP4 DYRK1B EDF1 EHF EIF2B1 EIF2B3 EIF2B4 EIF4A3 EREG ERN2 ETNK1 F2RL1 FAS FCGR1A FEV FOSL1 FOXE1 GEMIN2 GHRL GLMN GLUD2 GNA15 GP9 GRK1 GSPT1 HADHB HERC5 HMGA1 HPSE HSBP1 HSPB1 ID2 IKZF3 IL1RAPL1 IL3 INHA ISCU KCNIP1 KCNMB2 KCNN3 KCNS1 KDELR2 KPNA3 KRT7 KRT9 LGALS1 LIG1 LRP1B LRP3 LTB4R2 LTBP2 MAP2K6 MAP3K10 MAP3K2 MEIS2 MMP2 MNT MPHOSPH9 MPO MRPS24 MYBPH MYO18A NAGK NAMPT NCKIPSD NDUFS1 NFATC2 NFE2L1 NLRC4 NR6A1 NUFIP1 OCLN OPN1MW OVGP1 PCSK9 PDK1 PEX19 PICK1 PIF1 PLOD1 POLD1 PPARGC1A PPP1R2 PRKRA RABEPK RANBP2 RHAG RPA1 RPL10L S100B SERPINB9 SHROOM1 SLC11A2 SLC40A1 SLC4A11 SMARCC1 SMARCC2 SMARCD3 SMC4 SMG6 SRSF12 SSTR4 ST6GALNAC6 SULT1B1 SUPT4H1 TAOK2 TAOK3 TBL3 TCFL5 TESK2 TFCP2L1 TINF2 TLL1 TNFSF14 TOMM34 UBE2E1 UBR3 WNT1
Column: pone.0123047.s004.xlsx-Table_S3_C5_BP_trt_5_-_trt_0-Unnamed_105
Caption: Romer Biological Process gene set analysis comparing 5 mg/kg morphine (trt5) to control (trt0).(XLSX)  Click here for additional data file

Genes (160): ATP2A3 ATP6V1C1 BTG4 CARD14 CARTPT CASP2 CASP6 CBLN1 CCR6 CD2 CDC42EP1 CDK5R1 CDKN1A CDKN2B CDT1 CFHR1 CHM CHUK CKS1B CKS2 CLCF1 CLN3 CNGA1 COL19A1 COPS2 CPNE6 CREBBP CREM CTPS1 CTSC CXCL14 CXCL9 CXXC1 DEFB1 DIABLO DMBX1 DNAJA2 DNAJC1 DRD1 DUSP16 DUSP5 DYRK3 E2F1 EGLN1 EIF2B2 EIF2B4 EIF2B5 EIF4B ELF3 ERG ETS1 F2RL3 FAAH FCGR2B FMOD FOS FOSL2 FOXF1 GEMIN5 GHSR GLYAT GPR68 GRK1 GSTZ1 GTF2H1 HAO1 HASPIN HEXIM1 HNF1A HS3ST3B1 HTATIP2 ID1 ID3 IFNAR1 IL31RA IL4 INHBA KARS1 KCNK3 KCNMB3 KCNQ2 KCNS3 KHDRBS1 KPNA4 LASP1 LATS1 LGALS9 LIG3 LRP8 LTBP2 MAP3K11 MAP3K4 MAPK12 MC1R MEN1 MMP20 MON2 MRE11 MRPS7 MXD4 MYH6 MYO16 MYO18A NAIP NANP NAP1L1 NF1 NFKB1 NMUR2 NOD1 NOTCH4 NRG1 NUP62 OPN1SW OXA1L OXTR PDK2 PDX1 PEX26 PIK3R1 POLE POU2F3 PPARGC1A PPIG PTPRC PYGB RABIF RERE RHCG RPAIN RPL39L SERGEF SERPINI1 SFRP1 SHROOM2 SLC17A2 SLC4A11 SMARCC2 SMARCD1 SMG7 SOD1 SP1 SPO11 SSTR5 ST8SIA1 STAT3 SUPT5H TAOK3 TBK1 TESK1 TGFB2 TIPIN TMSB4Y TNFRSF11B TNFSF15 TONSL TSHR UBE2G1 UBR5 UGCG
Column: pone.0123047.s004.xlsx-Table_S3_C5_BP_trt_5_-_trt_0-Unnamed_106
Caption: Romer Biological Process gene set analysis comparing 5 mg/kg morphine (trt5) to control (trt0).(XLSX)  Click here for additional data file

Genes (160): ATP2C1 ATP6V1E1 CALCA CARD8 CASP1 CASP3 CASP8 CBY1 CCR7 CD24 CDC42EP2 CDKN1A CDKN1B CDKN1C CDKN2C CEBPG CGREF1 CHRM1 CKS2 CLCF1 CLIP1 CLN3 CNGA3 COL1A1 COL4A3 COPS5 CPNE7 CRIPTO CRK CTSE CXCL2 CXCL8 CXCR2 CYP11A1 DAXX DEFB103A DIRAS3 DNMT1 DOP1A DRD2 DUSP6 DYNC1I1 E2F2 EBI3 EDNRA EGR1 EIF2B3 EIF2B5 EIF4G2 ELN EML2 ERN1 FADD FADS1 FCGR3A FFAR1 FOSB FOXD3 FOXF2 GEMIN2 GJA1 GNE GNPDA1 GSK3B GUSB HAO2 HCLS1 HDAC4 HEXIM2 HFE HNF1B HS3ST5 ID2 ID4 IER3 IFNAR2 IL4 INHBA INHBB KCNMA1 KCNMB4 KCNQ3 KCNV1 KIF13B KPNA5 LARGE1 LATS1 LATS2 LIG4 LITAF LRPAP1 MAL MAP3K13 MAP3K5 MC2R MCM7 MMP23B MSH4 MTIF2 MXD4 MXI1 MYH7 MYO6 NAIP NBN NCK1 NFKB1 NFKBIE NFRKB NFS1 NOD2 NPAS2 NPPB NRIP1 OPN4 PARD3 PAX8 PDK3 PEX3 PF4 PIK3R3 PKDREJ POLE2 PPARD PPT1 PRPF18 PYGM RAC1 RPAIN RSAD2 RUVBL1 RUVBL2 RYR1 SH3GL1 SH3GLB1 SLC17A3 SLC9A1 SMARCD1 SMARCD3 SMURF1 SNAP23 SORBS1 SPI1 SRI ST8SIA3 SUPT4H1 TBL3 TBX2 TESK2 TFG TNXB TP73 TPR TRADD TRAPPC2 TYR UBE2G2 UFD1 VIPR1 ZNRD2
Column: pone.0123047.s004.xlsx-Table_S3_C5_BP_trt_5_-_trt_0-Unnamed_107
Caption: Romer Biological Process gene set analysis comparing 5 mg/kg morphine (trt5) to control (trt0).(XLSX)  Click here for additional data file

Genes (158): ADGRG2 ATP6AP1 ATP6V1F CAPG CARD9 CASP2 CASP4 CASP8AP2 CBLC CCL2 CCR8 CD274 CDC42EP4 CDKN1B CDKN2A CDKN2D CENPF CGRRF1 CHRM3 CNGB1 CNTROB COG2 COL1A2 COL4A3 CPT1A CRABP2 CRADD CRK CRNKL1 CTSG CXCL5 CXCR3 CYP11B2 DAZ1 DEFB118 DNAJB6 DOP1B DR1 DRD4 DUSP8 E2F3 EDN1 EEA1 EGLN1 EHF EIF2B4 EIF4G3 EMCN ENC1 ERN2 EYA1 FADS2 FAS FCGR3B FFAR2 FOSL1 FOXE1 FOXH1 GEMIN5 GJA4 GNPAT HACL1 HCK HDAC5 HGD HIF1A HNF4A HPGD HS6ST1 ID3 IFI6 IGFBP3 IKBKE IL5 IRF2 IRF4 ITGB2 KCNMB1 KCNQ5 KIF1A KNG1 KPNA6 LASP1 LIMA1 LTBR LYST MAP3K2 MAP3K6 MARS2 MC3R MCM2 MCM3AP ME1 MMP24 MSH5 MTIF3 MYL2 MYO16 NAPA NCAPH NCK2 NDUFA13 NFKB1 NFKBIL1 NFX1 NME2 NOS2 NPR1 NRIP1 NSD1 OAZ1 OPRK1 P3H4 PARD6B PCBD2 PDK4 PEX6 PITX2 POLG PPARD PRLR PROX1 PRPF3 QPRT RAC1 RAMP2 RPGR RYR3 S100A12 SERPINA5 SETX SH3GL2 SLC17A4 SLC9A7 SMARCE1 SMURF2 SNAP29 SNCA SORBS3 SP1 SPMAP2 SQSTM1 ST8SIA5 STAG3 STC1 SUPT5H TBX3 TGFA TRAF2 TRAK1 TRPS1 TSC1 TSHR TSPYL2 UBE2H UHRF2 WARS1 WASF2
Column: pone.0123047.s004.xlsx-Table_S3_C5_BP_trt_5_-_trt_0-Unnamed_108
Caption: Romer Biological Process gene set analysis comparing 5 mg/kg morphine (trt5) to control (trt0).(XLSX)  Click here for additional data file

Genes (157): ANOS1 ATP6V0A4 ATP6V1H CAPRIN2 CARTPT CASP3 CASP6 CBL CBX4 CCM2 CCR9 CD28 CDC42EP5 CDKN2A CDKN2B CDKN2C CDT1 CHD1 CHEK1 CHST4 CNGB3 COG3 COL2A1 COMMD7 CPT1B CRADD CREB5 CROCC CRTAM CRTC1 CTSS CUL1 CXCL6 CXCR4 CYP19A1 DAZL DEFB127 DPH3 DRAP1 DRD5 DTNA DUSP9 E2F6 EEF1E1 EGLN2 EID1 EIF2B5 EIF4H EIF5A EN1 EP300 EYA3 F2 FASLG FCGRT FDPS FFAR3 FOSL2 FOXF1 FOXK2 GJA1 GJA5 GOT1 H1-7 HADHB HCLS1 HDAC7 HIVEP3 HK1 HNF1A HNRNPAB HUS1 HYAL4 ID4 IGF1R IKBKG IL10 IL6 IRF7 ITGB2 KCNMB2 KIF1B KPNB1 LARGE1 LIG3 LIMK1 LYN M6PR MAP3K4 MAP3K7 MAT1A MC4R MCM3 MDFI MLH1 MMP3 MTRF1 MYL5 MYO16 NAPG NCK2 NDC80 NDUFS4 NF2 NLGN1 NLRP3 NME2 NME5 NMUR1 NSD1 OAZ2 OPRL1 ORC2 OVGP1 PEX13 PEX7 PFKFB1 PHF5A PITX3 POLH PPIA PRPF31 PTCH2 PTK2B RAMP3 RASA1 RETSAT RPL11 S100A7 SCN10A SH3GL3 SLC22A16 SLC30A5 SMC1A SNAPIN SOCS2 SOD1 SPI1 SPTA1 SUGT1 SUPT4H1 TAC1 TBX2 TCEAL1 TICAM1 TNIK TNP1 TRAF3IP2 TRAM1 TTN TWIST1 TYMP UBE2I UPF2 VIPR1 XCR1 YARS1
Column: pone.0123047.s004.xlsx-Table_S3_C5_BP_trt_5_-_trt_0-Unnamed_109
Caption: Romer Biological Process gene set analysis comparing 5 mg/kg morphine (trt5) to control (trt0).(XLSX)  Click here for additional data file

Paper: PMC4386824 (part 24 of 41)
